Paper: PMC12054659
Gene lists read by software from the paper's tables and supplementary files (Rummagene). Names were converted to human gene symbols, whatever the organism studied; row order is not kept.

Column: iovs-66-5-6.nxml-Table_1-Gene_Symbol
Genes (35): KRT3 LIPK TMPRSS11B KRT10 MAL DLX5 KRTDAP HRNR LCE3E SPINK5 LCE3D S100A7 PI3 KPRP BPIFC RPTN LCE2C KRT76 SPINK7 CD36 SERPINB4 A2ML1 ATP12A KRT24 FLG CNFN LY6G6C KRT1 CWH43 SERPINB3 LCE6A FLG2 CRCT1 CRNN SBSN

Column: iovs-66-5-6.nxml-Table_2-Gene_Symbol
Genes (32): CMTM7 PLA2G2A TCN1 TFPI2 VIM SLC2A3 GASK1B MBOAT1 SPON1 ENPP5 RARRES1 TSPAN1 CTSH HAS2 PIGR PLAT WFDC2 ADAM28 SLC12A8 SAA1 CP CYP26A1 SCGB1A1 GABRP FYB1 PPBP CYP24A1 CFH RARB C3 VTCN1 TGM2

Column: iovs-66-5-6.nxml-Table_3-Gene_Symbol
Genes (10): RAET1L RAET1E FABP5 AKR1B10 RDH12 CRABP2 RDH13 AKR1B15 ALDH8A1 RBP7

Column: iovs-66-5-6.nxml-Table_4-Gene_Symbol
Genes (10): AKR1A1 STRA6 RARRES1 CRABP1 RAI1 PLAAT4 RAI14 ALDH1A3 AKR1E2 RARB

Column: iovs-66-5-6_s001.pdf-0-Gene
Genes (9): PLAAT4 SPRR2A KRT13 RARB KRT4 AKR1B15 RARG CRABP2 RARA
